Paper: PMC3739472
Gene lists read by software from the paper's tables and supplementary files (Rummagene). Names were converted to human gene symbols, whatever the organism studied; row order is not kept.

Column: nihms474886.nxml--EAF; nihms474886.pdf-1-Unnamed_1
Caption: analysis of discovery and follow-up studies27 resulted in 19 loci reaching p<5×10−8 (Figure 1, **Table 2**)  Summary of Loci Reaching Genome-Wide SignificanceAll results reported here include a genomic control correction for individual studies and also for the final meta-analysis51ORARMS2/HTRA1CFHC2/CFBC3TIMP3APOECETPVEGFATNFRSF10ALIPCCFICOL10A1COL8A1/FILIP1LIER3/DDR1SLC16A8TGFBR1RAD51BADAMTS9/MIR548A2B3GALTL
Genes (14): SLC16A8, CFI, C3, CETP, VEGFA, CFH, APOE, RAD51B, TGFBR1, TNFRSF10A, COL10A1, B3GLCT, TIMP3, LIPC

Column: NIHMS474886-supplement-1.pdf-6-Gene_Labela
Caption: Gene Consortium in early 2010, with support from the National Eye Institute (Table 1, **Supplementary Table 1**)
Genes (12): SLC16A8, CETP, STXBP6, LIPC, TIMP3, EMID1, C3, KIAA1958, RAD51B, B3GLCT, APOE, CLUL1

Column: NIHMS474886-supplement-1.pdf-8-Unnamed_1
Caption: Gene Consortium in early 2010, with support from the National Eye Institute (Table 1, **Supplementary Table 1**)
Genes (26): ADAMTS9, RAD51B, ARMS2, TIMP3, SLC16A8, TNFRSF10A, IER3, DDR1, SKIC2, MCUB, CFB, C3, HTRA1, B3GLCT, VEGFA, APOE, COL8A1, SYN3, COL10A1, TGFBR1, CETP, CFI, LIPC, APOC1, C2, CFH

Column: NIHMS474886-supplement-1.pdf-9-Gene
Caption: Gene Consortium in early 2010, with support from the National Eye Institute (Table 1, **Supplementary Table 1**)
Genes (5): C3, CFH, RAD51B, LIPC, CETP

Column: NIHMS474886-supplement-1.pdf-10-Unnamed_7
Caption: Gene Consortium in early 2010, with support from the National Eye Institute (Table 1, **Supplementary Table 1**)
Genes (8): C3, MCUB, VARS1, ARMS2, APOE, CFH, SKIC2, COL10A1

Column: NIHMS474886-supplement-1.pdf-11-Unnamed_1
Caption: Gene Consortium in early 2010, with support from the National Eye Institute (Table 1, **Supplementary Table 1**)
Genes (19): SEC24B, PLA2G12A, VARS2, CASP6, COL8A1, CFHR3, CFH, DDR1, GTF2H4, CMSS1, TUBB, CFI, MDC1, IER3, CFHR1, FLOT1, MCUB, FILIP1L, ADAMTS9

Column: NIHMS474886-supplement-1.pdf-12-Unnamed_1
Caption: Gene Consortium in early 2010, with support from the National Eye Institute (Table 1, **Supplementary Table 1**)
Genes (25): R3HCC1, C4A, WHR1, TSPYL4, DXO, TNFRSF10D, FRK, C2, CFB, CYP21A2, VEGFA, CHMP7, EHMT2, SKIC2, COL10A1, NT5DC1, ZBTB12, COL15A1, NELFE, NEU1, SLC44A4, C4B, LOXL2, TNXB, TNFRSF10A

Column: NIHMS474886-supplement-1.pdf-13-Unnamed_1
Caption: Gene Consortium in early 2010, with support from the National Eye Institute (Table 1, **Supplementary Table 1**)
Genes (28): TGFBR1, APOE, ARMS2, APOC4, ALG2, NECTIN2, HERPUD1, APOC1, SLC12A3, RAD51B, HTRA1, BCAM, LIPC, TRIP10, TOMM40, CETP, C3, HSPH1, PLEKHA1, DMBT1, APOC2, SEC61B, GPR108, B3GLCT, TNFSF14, NLRC5, SH2D3A, VAV1

Column: NIHMS474886-supplement-1.pdf-15-Unnamed_1
Caption: Gene Consortium in early 2010, with support from the National Eye Institute (Table 1, **Supplementary Table 1**)
Genes (38): CFH, FLOT1, ADAMTS9, C2, SKIC2, FILIP1L, SLC44A4, CASP6, SEC24B, TSPYL4, TNXB, EHMT2, CYP21A2, MDC1, WHR1, CFHR1, NELFE, PLA2G12A, MCUB, COL8A1, COL10A1, TUBB, NT5DC1, C4A, DXO, FRK, DDR1, CMSS1, GTF2H4, C4B, VEGFA, CFI, VARS2, CFB, CFHR3, IER3, NEU1, ZBTB12

Column: NIHMS474886-supplement-1.pdf-16-Gene_Symbol
Caption: Gene Consortium in early 2010, with support from the National Eye Institute (Table 1, **Supplementary Table 1**)
Genes (39): NECTIN2, APOC1, TNFRSF10D, SH2D3A, ARMS2, DMBT1, LIPC, COL15A1, C3, GPR108, NLRC5, CETP, HTRA1, PLEKHA1, CHMP7, TNFSF14, APOC2, TNFRSF10A, HSPH1, TIMP3, SEC61B, BCAM, APOE, TOMM40, LOXL2, SOX10, APOC4, SLC12A3, HERPUD1, TRIP10, SYN3, CLPTM1, B3GLCT, ALG2, TGFBR1, RAD51B, R3HCC1, RELB, VAV1

Column: NIHMS474886-supplement-1.pdf-18-Unnamed_1
Caption: Gene Consortium in early 2010, with support from the National Eye Institute (Table 1, **Supplementary Table 1**)
Genes (7): ARMS2, CFH, CETP, CFI, C3, TIMP3, LIPC

Column: NIHMS474886-supplement-1.pdf-18-Unnamed_3
Caption: Gene Consortium in early 2010, with support from the National Eye Institute (Table 1, **Supplementary Table 1**)
Genes (5): ADAMTS9, LIPC, CFH, TIMP3, B3GLCT
